Paper: PMC11213103 (part 1 of 2)
Source: Rummagene, which extracts columns of genes from supplementary tables. Genes are given as human symbols even where the study used another organism, and not in the table's order.

Column: media-2.xlsx-ST1-Supplementary_Table_1_Summary_statistics_of_protein_differential_abundance_across_the_different_cSVD_categories
Genes (1312): SERPINA1, SELL, ARL13B, BMP6, LGALS3BP, PLSCR3, PLTP, DFFA, B4GALT1, CCN1, GSTT2B, BMPER, ADAM15, PLAUR, SERPINI1, VASN, NOMO1, KHK, CALB2, TFF2, COL18A1, VNN1, WFDC2, EGLN1, TNXB, CNDP1, ENG, CHI3L1, CHRDL1, PILRB, PPBP, SERPINA12, CDA, GSTP1, IL17RA, CD300C, TSPAN8, BTC, HYOU1, RNF5, GFRA1, ACP6, SV2A, FSTL3, TNFRSF10B, ICAM5, HARS1, CTSO, LYZL2, IL1RN, ANPEP, PRND, IL6R, DPP4, CDH5, CRKL, COL3A1, SCGB3A2, FABP1, MMP1, PTN, KITLG, STAB2, NOTCH1, KLK6, AGRN, NPTX1, LILRA6, FGFR4, GBP1, POSTN, CD58, APOH, SPRY2, HMCN2, TFPI2, CLEC5A, DBH, CPM, LPA, NCAN, DSG3, VWC2, MME, PRAP1, LYVE1, CHGB, CSF1R, CCER2, GMPR2, CNP, DUT, PODXL2, CD200, SAA4, NRP2, METAP2, SEZ6L, VWC2L, PDCD5, PALM2AKAP2, CPVL, ARSA, LILRB4, CTSL, DKK4, LHPP, GNAS, TPP1, TIMP4, CA9, XPNPEP2, GPNMB, TGFBR3, PALM, TFF1, CRIP2, PTH1R, NTRK2, DAG1, CTRC, SNAP23, LTA, MATN3, PLA2G7, VWF, MERTK, ADAMTSL2, BTD, MAPT, ENPP6, SCARA5, NID2, EZR, CD248, LGMN, TIMP2, KLRD1, NT5C, DNPH1, EFNA1, SERPINB6, IL6ST, YAP1, GFER, CELA2A, LCP1, CES1, S100A13, TMSB10, GALNT10, SEMA7A, CILP, OLR1, CD22, PLPBP, ADM, CCL2, TIMP1, ACAN, LRP11, DRAXIN, C2, CD163, EDAR, ENDOU, CTSD, PLIN3, ANGPTL7, VTA1, SCPEP1, NRP1, VSNL1, LRIG1, DNAJB14, GLB1, FST, GPIHBP1, IMMT, IL17D, CCL22, MATN2, TAX1BP1, NIT2, PCDH1, CCN2, STX1B, MITD1, CD27, PCBD1, NT5E, CD86, C1R, PTGDS, PRSS53, FN1, APCS, IGSF8, SERPINB8, DDT, KLK13, ANXA2, ICAM1, CNTN3, C9, PTPRH, SIGLEC5, CDH3, FURIN, KLK4, XG, SCN2B, GALNT2, LGALS8, CEACAM21, TCTN3, PVR, PTGR1, COCH, CLEC4M, THBS2, PTPRN2, FGF23, KLK11, ELN, CD14, GNPDA2, GUSB, SCAMP3, LAIR1, APEX1, TMPRSS5, FCGR2A, NID1, TALDO1, IGLON5, CDH6, CCL4, ANXA4, NGFR, ZP3, AGRP, ADAMTS15, CXCL11, CALB1, PLXDC2, CELA3A, SERPINB1, CXCL5, FGF19, FKBP5, ERBB3, CLSTN1, CRYZL1, IL1R1, COLEC12, GNLY, HS6ST2, CR2, OGFR, FAS, MOG, GRP, ENPP5, RBKS, SERPINE1, C1QTNF5, VSIR, CKAP4, CEP170, TPK1, NCS1, AGT, TXN, NBL1, CTBS, NRXN3, WARS1, COL5A1, FLT4, PROS1, TNFRSF8, SPART, CA1, TREML2, CST1, ADGRE2, GPI, CNTN1, TFPI, KRT18, IGFBP6, DPP10, NRGN, LAYN, FKBP4, EFNA4, PYDC1, RWDD1, LRP1, SIRPB1, SPINK6, ITIH4, SNAP25, HNMT, AMY2B, VEGFC, PEPD, XCL1, CPA2, LBR, VSTM2B, QPCT, EDIL3, CREG1, GC, DNAJC6, KLK8, PSAP, OGN, THBD, PRELP, CD33, HRC, SORCS2, FABP5, FASLG, CHAD, CXCL17, ST6GAL1, IMPA1, MOCS2, BPIFB2, NOTCH2, GP1BA, LECT2, DLK1, LY75, KIT, IGSF21, CCL19, CLPS, EHBP1, MCFD2, FUCA1, TGFA, EPHB6, TFF3, TNFRSF4, CD300A, TXNDC5, FBLN2, GRIK2, CST3, CASP3, PTP4A3, PTPRR, DPP6, REG1B, VEGFA, MEGF11, ERBB4, NECTIN2, PRTN3, HMOX2, ERP44, BCAT1, CXCL8, COL1A1, LACTB2, CAT, SOD3, TF, CA3, PLAT, EPHA10, L1CAM, DKK3, VGF, CKB, CDH2, TREM2, IFNLR1, SIGLEC6, PCDH7, TPSAB1, SERPINA11, LYPD3, TEK, CXADR, MFGE8, CLEC11A, KLK1, MIF, PDLIM7, TACSTD2, MIA, TLR1, CD160, CCN3, IDUA, CEACAM16, CPLX2, F2, SIRPA, ACYP1, SELPLG, HAVCR2, GPR37, CD99, PAMR1, HEG1, WFIKKN1, ROBO1, GPC5, SPON2, QDPR, F13B, ART3, C1S, SERPIND1, CTSE, CFHR5, ITGA5, PIK3IP1, ATRAID, ESM1, TCN2, LUZP2, PEAR1, CFD, TNFRSF1A, DMP1, AMY2A, CD5, CD84, DPP7, NELL1, DSC2, CCL17, CCL8, DNM1, MEPE, MXRA8, LRG1, CSPG4, LILRB2, L3HYPDH, GOT1, TGFBI, DNM3, GCHFR, TNFRSF12A, LTBR, GFRA2, TXNDC15, PRRT3, SCN2A, IL1R2, CEND1, LIF, FABP4, DCN, DPT, CNTN2, SORT1, ROBO2, PTPRF, KAZALD1, GAPDH, SRPX, C5, BRSK2, LPL, GRN, AHSG, AGER, PLA2G1B, CLEC1A, SGSH, NCAM1, GGT1, F11R, RELT, SCN4B, TGFB1, CXCL16, ICAM3, LILRA3, RNASE6, LGALS3, MAP2K1, MANSC1, REN, TRIAP1, C7, ANGPTL4, COQ7, LAMP1, SCLY, EPHA4, SLITRK1, EFHD1, SLITRK6, RGMB, GPR158, APOF, PARK7, CD48, CFI, TNFRSF11B, SPARCL1, ST13, LCAT, TNFSF13, TNFRSF21, TNFSF8, EDN1, ASAH2, TNFRSF11A, CALCA, IL34, PDCD6, BNIP3L, EDNRB, EPHA2, IGFBP4, CTSC, HYAL1, FABP2, SELP, MCAM, CYTL1, DDR1, INPP1, B2M, MSMB, TXLNA, ANG, NPY, CNTN5, CCL18, SYT1, FGFBP2, QSOX1, SCGB1A1, ENPP2, BST1, SIGLEC9, IFNGR1, SERPINF2, CRLF1, RNASE3, DSCAM, ATOX1, PI3, C3, GGACT, LIFR, MEGF10, NAGPA, LRPAP1, CSPG5, CYB5R2, NME3, DDC, TP53I3, APOE, MYOM3, CEACAM6, SEZ6, NSFL1C, NAAA, ADAM8, CDH15, MSRA, PRL, CD99L2, CGREF1, ENPP7, KYAT1, SORD, KLK10, SDC1, MMP3, CD8A, PI16, NDST1, ASRGL1, SEMA4C, TXNRD1, TINAGL1, SHBG, SCARF1, VNN2, LILRB1, CRELD1, APOA4, C1QTNF9, WFDC1, EGFL7, FLT3, PLXNB3, PTPRB, TLR3, CETN3, OSCAR, GLA, PLXDC1, LILRA2, UROD, HBEGF, VTI1A, TGFBR1, COL2A1, MBL2, VCAN, PRSS8, CA4, NECTIN4, HSPB1, IFNW1, CLEC3B, FAM171B, NPTN, FAM3C, GUCA2A, ITGB2, ADAM9, ADIPOQ, RETN, DMD, CFP, COL15A1, NFASC, CD40, YWHAQ, CD1C, RLN2, HSPG2, CTSH, SERPINA6, RTN4R, CIAPIN1, CA11, CHIT1, FOLR2, TYRO3, LAIR2, ADAM22, GGH, ACHE, SELENOP, CLUL1, MDGA1, PDGFA, CCN5, RSPO1, SNX9, PNLIPRP2, PSME1, ADAM12, PON3, BPIFB1, SUMF2, CANT1, DBI, WFIKKN2, SERPINI2, CFHR4, CD300E, SERPINA4, IGF1R, VSIG4, MARS1, FSTL1, CLMP, STX8, CPA4, CCL16, NDRG1, SPINT1, BCAM, MYL3, DTD1, CD302, EPHB4, GFAP, IL10RB, GABARAP, CR1, LY6D, CRYGD, PRSS2, IL2RA, RET, F2R, CNTNAP2, TNFRSF17, GGCT, SLITRK2, ARSB, CD209, SLC16A1, PHYKPL, VCAM1, FGL1, CPQ, ASAH1, EFNB2, GFRA3, ACVRL1, SBSN, CD59, COL4A1, SIGLEC10, NECTIN1, CHGA, LEFTY2, SMPD1, FCN2, CD38, OMG, THY1, FLT3LG, ADAMTSL5, PRG2, PDIA3, CLU, GLOD4, CFB, SUSD4, OMP, SERPINB9, TGFBR2, MMP8, KLK7, ST8SIA1, LILRB5, ISM2, FCGR3B, GCNT1, ROR1, GSR, ADAMTS8, CST7, P4HB, PDGFRA, CD300LF, DTNB, SCRG1, FUOM, MSR1, NTRK3, CD177, TYMP, FCAR, SIGLEC8, SMOC1, ACP5, PMCH, ADGRD1, ITGB5, S100A4, IL18R1, CRISP3, CTSZ, CHL1, BST2, NADK, MMP10, LRTM2, NXPH1, TGOLN2, CBLIF, CRHBP, LAMB1, C4BPB, GGT5, HTRA2, DNAJA4, IGDCC4, IL6, CALCB, FLRT2, MEGF9, TNFRSF19, EIF4EBP1, PBXIP1, NENF, CBLN4, CHCHD10, TNFSF10, CXCL3, HGF, HLA-DRA, SOST, NPDC1, UMOD, IL22, GSN, CD274, SUSD2, COL6A3, NHLRC3, PLXNA4, SERPINA9, SOD1, RNASE4, SPINT2, SEMA4D, SPINK1, CD79B, RTBDN, LTBP3, MARCO, CCL23, DNER, TTR, PTPRK, RBFOX3, GPHA2, ECM1, ERMAP, FGF12, WFDC12, TGM2, CD74, IL36R, DLL1, CA12, KIRREL2, C1QL2, DCBLD2, SNCG, C1orf56, STAMBP, SSC5D, GAS6, CD69, ITIH5, CPB1, MAN1A2, PTS, SERPINA7, EPHA1, DCC, IFNGR2, CCL15, CPXM2, IGFBPL1, SEMA3G, TNFRSF14, TAFA5, MYDGF, PEBP1, SIGLEC1, F10, ACE, COMP, PRTG, TMEM25, FGA, PIGR, SERPINA5, APLP1, SCARB2, GSTA1, OBP2B, ENO1, TNR, NCR3LG1, DDAH1, TMEM132A, CFC1, CD5L, EGFLAM, CD276, TOMM20, VIT, WWP2, ABHD14B, CACYBP, BSG, C6orf58, FOLR3, CPB2, HS6ST1, ANGPTL2, MDH1, THBS4, CCL24, KIAA0319, MB, CXCL9, KLKB1, PPIB, LGALS1, CDH1, JAM2, PNLIP, CTRB1, SERPING1, UNC5D, DBNL, BLVRB, FAM20A, AOC3, ISLR2, AXL, C1RL, PILRA, APOL1, RNASET2, LY9, PRDX1, ICOSLG, EGFR, SIGLEC7, EFEMP1, EPCAM, BCL2L11, SPP1, GH1, MANF, DTX3, CGA, ADGRG2, POMC, LILRA5, DNMBP, ASGR2, ACY1, LOC102724023, TGFB2, APOA1, IGFBP2, TNFRSF6B, ADGRF5, TNFSF13B, LRFN2, ANGPTL1, RNASE1, AREG, CHRDL2, TNFRSF13C, GDF15, VEGFB, CSF2RA, APOC1, MET, REG4, CDH22, ADGRG1, CD80, CNPY4, LGALS9, PDIA4, HEPH, IGFBP7, HGFAC, SUSD5, M6PR, PGLYRP1, DSG2, REG3A, PTPRZ1, LMOD1, PAM, TNC, GZMA, ITIH1, TREH, TCN1, DIPK2B, F12, IFNAR1, IL19, CALY, MNDA, IL12B, MSLN, GHRL, IL13RA1, OXT, PCDH17, NUDT5, CRTAC1, SHMT1, SERPINF1, PTPRC, CD300LG, MAMDC2, GALNT5, LAMA4, B4GAT1, ENTPD6, NPC2, KCNC4, RNASE10, CNTNAP4, FABP3, PRKAR2A, ANGPTL3, CD93, BCL2, CST5, CFHR2, CCN4, APOD, ANXA3, TWF2, RIDA, LAMP2, ITGAM, DNAJB2, PGA4, CRISP2, SCARF2, VEGFD, SDC4, HSPB6, HIP1R, SPON1, FOLR1, CAPS, CPPED1, TNN, CXCL1, NOTCH3, SCG2, IL17RB, BCHE, FETUB, SHISA5, PKD1, CD55, OMD, SOD2, PHOSPHO1, TFRC, APP, NXPH3, FGFBP3, CLEC7A, THOP1, NRCAM, NUCB2, NEFL, MYOC, CDNF, PLAU, MAN2B2, MZB1, ENO2, ACTA2, NUDC, PLG, SERPINE2, TNFSF14, GRHPR, IL4R, CPE, ITM2A, MMP12, ATRN, CCL21, DNAJA2, MRC1, SEPTIN8, GAD1, PLA2G15, GLRX, DKK1, CXCL10, CPA1, HSPA1A, PCOLCE, ADGRB3, MST1, BOC, EGF, GALNT7, STC1, FCER2, COL28A1, SFRP1, EDA2R, C8B, CTSS, CEACAM1, CST6, PPCDC, TNFRSF10C, IGF2R, SMTN, INHBB, IGSF3, PRG3, SIRT2, BGN, PENK, STC2, CD83, ESAM, MMP7, ADAMTS4, CLGN, ATP5IF1, RGMA, CLEC14A, IGFBP1, CTSF, SEZ6L2, PROC, PPP3R1, ENTPD2, A1BG, BGLAP, IGFBP3, CRIM1, NELL2, CCL3, NEO1, NPTXR, PVALB, ELAVL4, IL1RAP, REG1A, ERBB2, TIMD4, ACY3, FRZB, ADAMTS1, OCLN, CCDC80, AFM, PCSK9, OSMR, GAL, TNFRSF10A, PPP1R2, SPOCK1, SEL1L, CSTB, CDHR5, TNFSF9, ST3GAL1, GZMB, ICAM2, PLXNB2, ADAM23, IL18BP, HLA-E, IDS, PCDHB15, SMOC2, HSPA2, FSHB, ANGPT2, NPPC, LPO, TNFRSF13B, CD164, ULBP2, CDON, ABCA2, MFAP4, HRG, LTBP2, CC2D1A, GPC1, KLRB1, FXN, CRH, CTHRC1, FAP, CRYBB1, CD46, MILR1, S100A11, ITGBL1, MELTF, DCTD, MSTN, CDCP1, ADGRE5, RSPO3, FGFR2, SERPINA3, SNAP29, ALDH1A1, SPARC, FIS1, RNF149, CA14, EPS8L2, PECAM1, EFCAB14, AMY1A, KYNU, ADA2, ADA, SLURP1, LDLR, SFRP4, PRSS27, CD244, LCN2, TNFRSF9, TMEM106A, NCAM2, RBP1, PTPRS, CPXM1, IL5RA, NLGN1, CFH, SERPINC1, APOM, DNPEP, LEPR, FGF5, F11, BCAN, GM2A, PGLYRP2, DKKL1, F3, PON1, CHCHD6, POLR2F, CNTN4, PDGFRB, PRCP, CCL14, CELSR2, CD164L2, JAM3, DLG4, MANEAL, FLT1, NPTX2, MESD, TIE1, CA2, C1QA, SDK2, PGF, TNFSF12, ABL1, PAG1, TIMP3, CLSTN3, IL7R, FAM3D, TNFRSF1B, HMOX1, KLK15, CD109, CLSTN2, ORM1, SUOX, FAM3B, SFTPD, PCDH9, CAPG, IL15, SCG3, IL18, DCTPP1, TBCA, SEMA6C, ANGPT1, GLO1, ATXN3, MYH9, VWA1, LGALS4, BTN3A2, ADAMTS13, BTN2A1, LRRN1, RARRES2, SPINK2, SMPDL3A, AHNAK2, CTSV, GOLM2, CX3CL1, CTSB, NOS1, DNAJB6, CSF1, ITGB1, C1QTNF1, MDK, BMP4, BAMBI, BLMH, AHCY, WIF1, PAXX, KDR, CRELD2, SIAE, FUT1, ALCAM, IFI30, MAG, FUT8, SEMA3F

Column: media-2.xlsx-ST4-Supplementary_Table_4_Summary_statistics_of_protein_association_with_WML_progression_in_the_BioFINDER-2_cohort
Genes (1309): SPINK6, PPP3R1, IGFBP2, FGFR4, GGACT, CRLF1, GZMB, TTR, ERBB2, CHAD, CFC1, ST8SIA1, MYOM3, AMY2A, FRZB, GPR158, PGLYRP2, PLXNA4, FGF19, NOMO1, NADK, GRHPR, FGL1, ANGPTL1, CTSH, VNN2, FAM3C, TIMP4, FLT1, KAZALD1, F10, HSPB1, IL1R2, ADAMTS4, GM2A, SPINK2, OLR1, CD109, EGF, TGFBR1, TNFSF13B, FETUB, CD80, ANXA4, KIAA0319, RET, MSR1, TYRO3, GABARAP, ERMAP, PI3, CPPED1, MSRA, EFNA1, PSME1, CNP, ADAMTSL2, FCGR2A, APLP1, POLR2F, CAPG, CCN3, NDRG1, SFTPD, ITGA5, THBD, CRTAC1, FUCA1, ERP44, CPQ, CRYBB1, CD46, DNMBP, DNPH1, SERPINB9, MARS1, SUSD2, CD300LG, SIRPB1, CTSF, ADGRG1, CST5, FOLR3, ANGPTL7, SIGLEC9, APOE, BCL2L11, DNAJA4, CETN3, MME, NRP2, BAMBI, SIGLEC1, NECTIN4, GFRA2, NRP1, CTRC, IL13RA1, ICOSLG, LY9, SCGB3A2, EGLN1, CDON, SLC16A1, CELA3A, IL18BP, S100A11, ATP5IF1, PCDH1, TNFRSF8, F11R, VWF, RTBDN, VSIR, CASP3, PLXDC2, TNFRSF1B, ADAMTS1, MANSC1, BSG, FGFR2, OSMR, SERPINA7, CD55, CYB5R2, MCFD2, CFB, AHSG, ADAM22, SERPINE1, ASAH2, MYH9, ITIH1, APOL1, SIGLEC5, OGFR, CA4, TNN, THOP1, PLSCR3, ADGRB3, RGMA, ITIH5, TNFSF10, WFDC12, TP53I3, FCAR, OXT, LILRB5, SCARF1, IL5RA, DSCAM, CRYZL1, LYVE1, MERTK, DNER, FUT8, TIMP3, CHGA, CXCL3, PDLIM7, TNFRSF6B, ATXN3, GALNT10, IDUA, CFP, S100A13, PEBP1, LPL, SCPEP1, PGA4, CA3, NPC2, SAA4, C1RL, CSPG5, SERPINA11, TIMD4, PENK, LILRA5, C2, COL28A1, BST2, RNASE1, S100A4, CAPS, RNASE6, DKK3, PTPRS, SPARC, F12, LIF, CELA2A, SIAE, CDH2, BRSK2, PRSS53, GOLM2, RBFOX3, ADIPOQ, TINAGL1, BPIFB2, PLA2G7, TACSTD2, REG1A, GALNT2, CTSS, SPINT2, TMSB10, LACTB2, IL17RB, IL6R, CD164, MIA, CD74, RSPO3, NUDT5, MST1, NRCAM, TNXB, EZR, CD8A, PTPRR, LTBP3, HNMT, CLEC7A, KLKB1, IMMT, SCN2B, CXCL10, CCL2, HGFAC, BCL2, PROS1, DCTD, GPNMB, KLK4, STX1B, RTN4R, CPB2, LPA, DNPEP, CEP170, PTPRK, LYZL2, VSIG4, GNAS, TNFSF12, CFD, CD38, FGF5, CDHR5, COQ7, KLK8, CLEC3B, COL5A1, SEMA3F, F2R, VEGFC, TLR3, PTH1R, TOMM20, UROD, SBSN, CD86, TNFRSF10C, NPTXR, IFI30, PSAP, NPY, SEMA3G, IL18, CDH1, VTI1A, RETN, PCDH9, ANXA3, TNFRSF9, GAS6, PTPRF, CRELD2, TGFB1, F13B, SPP1, SIGLEC8, GDF15, TXN, IGFBP3, SIRPA, TXNDC15, NUCB2, EGFLAM, ESAM, TNFRSF11B, HYAL1, IL18R1, AREG, MIF, COL15A1, HIP1R, PRSS8, PCOLCE, FGA, PRND, NRGN, CDA, CCL24, HBEGF, TNFRSF13C, SHBG, CA11, DNAJB14, CD59, MFGE8, FCN2, TNFRSF10A, NCR3LG1, EFNA4, CRHBP, HMOX2, CCN2, WWP2, ICAM5, GPC1, FXN, CD27, UNC5D, CXCL17, SEL1L, L1CAM, TNFRSF4, SERPINI1, ENPP2, PAM, CHCHD10, SELL, GPI, KLK6, CELSR2, PRSS2, ADAM9, ALDH1A1, KLK13, IL15, TIMP2, SPINK1, DDT, DTNB, IGSF8, SERPINB8, INHBB, SPART, SOD2, RARRES2, ROBO1, CPXM2, GLA, PYDC1, CCDC80, SMOC2, IL1RN, LGALS9, MFAP4, CNDP1, PTPRH, CTSO, IL17RA, CD5, KLK7, MSTN, TBCA, ULBP2, BST1, CCL22, EDNRB, TXNDC5, KHK, CKAP4, LPO, TAFA5, SIGLEC10, CCL17, MXRA8, EPHA4, EPHA1, PLAU, UMOD, OMP, PRSS27, SCRG1, SORCS2, TNFRSF12A, PALM2AKAP2, ALCAM, PRRT3, PIGR, FABP5, F11, CALY, NELL2, DLL1, CAT, SERPINB1, NPTN, ISM2, ADAMTS15, RELT, TNFRSF11A, COL6A3, ASAH1, OSCAR, APCS, C7, CD83, SERPINE2, HRG, CCL15, NFASC, ADA2, SERPINA6, SSC5D, VWA1, CLU, RNASE3, HSPB6, CLEC4M, LEFTY2, SIGLEC7, CPLX2, CYTL1, ANG, ADAM23, RLN2, ITM2A, DTD1, ENTPD2, ADAMTSL5, REN, NXPH3, SEMA4C, CCL14, GOT1, PTGDS, C1QTNF9, VEGFB, CHRDL1, IL2RA, PDGFRA, YWHAQ, FLT3, GALNT5, SFRP4, CD274, EFNB2, FLRT2, GGT5, GAL, MANEAL, STC1, TCN1, LRRN1, CLSTN2, TMPRSS5, IGFBP7, KITLG, CKB, ACYP1, FLT4, TEK, PLTP, PLXNB2, RSPO1, VEGFD, GLB1, CCN5, GFAP, TFF3, NOTCH3, BCAN, CHL1, CLEC11A, ABHD14B, MSMB, FIS1, PEPD, CALB1, SPINT1, HTRA2, CST3, GHRL, RNASET2, KLK15, SMTN, CPM, PMCH, BLVRB, FOLR2, VEGFA, ADGRF5, DPT, CPE, NTRK2, ENDOU, GCNT1, AHCY, CFHR4, CPXM1, COL4A1, KLRD1, GALNT7, LDLR, TFF2, GLOD4, APP, LOC102724023, IGSF3, MEGF9, WFIKKN2, KYAT1, SLITRK2, IL1RAP, PEAR1, PDCD6, PLAT, PTPRB, PARK7, TNFSF9, KLRB1, LRG1, HRC, NCS1, TLR1, WFDC1, SCARB2, IL12B, WIF1, FCGR3B, SNX9, SFRP1, LGALS1, C6orf58, PNLIPRP2, EPCAM, THY1, MMP12, NXPH1, THBS2, PON3, CNTN1, CA9, CDH3, SELP, GAD1, THBS4, CLEC14A, HSPA2, NECTIN1, LRTM2, CD276, ENG, STAB2, A1BG, SEZ6, WFDC2, EPHA2, EHBP1, LBR, LILRA3, TAX1BP1, BCAT1, MRC1, NOTCH1, CTSE, RNASE10, NHLRC3, DUT, LGALS3BP, ICAM2, B4GAT1, CD33, CC2D1A, SDK2, ASRGL1, CD200, PTPRZ1, YAP1, SLURP1, PTN, PALM, CIAPIN1, ENO1, FAM20A, LYPD3, CES1, EFEMP1, COCH, IFNAR1, ADAMTS8, CDNF, SERPINA4, F3, CDH5, POSTN, ENPP5, FGF23, PLG, DPP4, C1QTNF5, CALCA, BMP4, FST, ST3GAL1, NT5C, LILRA6, C4BPB, PLA2G1B, CRIM1, ADM, SERPINF1, MEGF10, CLMP, CRELD1, ANPEP, SLITRK1, NPTX2, TPSAB1, OBP2B, CTSZ, CTSC, MANF, CEACAM1, DCTPP1, WFIKKN1, CST6, EDA2R, MZB1, ST13, REG1B, TREH, TFPI, TF, CNTN4, ASGR2, SERPINA12, DRAXIN, CXCL1, IGDCC4, TPP1, PHOSPHO1, CD58, DSG2, NPTX1, IL7R, CD40, ELN, LILRB1, ACP6, DBI, CD302, HARS1, EGFL7, SCN2A, HS6ST2, SMOC1, SERPINI2, AFM, CTSV, JAM2, ERBB4, SNCG, DDAH1, DBNL, PECAM1, TSPAN8, ADAM8, NENF, PGLYRP1, SOST, SUOX, ADGRD1, ACP5, CDH22, CNPY4, PCBD1, PRDX1, CTHRC1, LAMA4, PNLIP, ITGB5, LAYN, HYOU1, NID1, STC2, GRP, TWF2, SEZ6L2, TMEM25, LMOD1, TFPI2, NOTCH2, PRTG, CA1, ADAM15, GGCT, CXCL16, INPP1, IDS, GMPR2, SERPINC1, CTSB, KLK1, VTA1, SMPD1, NEFL, SLITRK6, AOC3, IL17D, DFFA, CXCL8, GPC5, BGN, CDCP1, DPP7, ADGRE5, IGFBP4, RWDD1, CXCL11, CNTNAP2, PTGR1, NECTIN2, GPHA2, CSTB, CFH, DIPK2B, GGH, FGFBP3, GLO1, ELAVL4, SRPX, HAVCR2, AMY2B, ICAM3, PTPRN2, CHRDL2, SEPTIN8, CCL16, PLA2G15, ITGB1, IGFBP6, SELENOP, KCNC4, MMP3, RNASE4, VCAM1, SV2A, MAN2B2, GRN, NUDC, IL6, ITGAM, IL10RB, C8B, GNLY, FABP2, EPS8L2, LCN2, MDGA1, AGRP, IFNGR1, NEO1, KIT, FLT3LG, ERBB3, SERPIND1, NDST1, PPP1R2, LAMP2, PDGFA, ANGPT2, C1S, CRKL, M6PR, PLPBP, IL22, SEZ6L, GP1BA, CRIP2, PCDH17, MDH1, DLK1, PRAP1, DKK4, IGFBPL1, QSOX1, OMD, CGREF1, XCL1, SIGLEC6, NPDC1, CNTN2, FGF12, SMPDL3A, VASN, CPB1, PROC, FASLG, SEMA7A, EDN1, CSF1, SORT1, LHPP, SNAP25, QPCT, CCL3, SCN4B, LRP11, CD300LF, WARS1, TMEM132A, PRKAR2A, ITGBL1, SUSD4, NID2, FURIN, PPBP, GSTA1, TGM2, FAM3D, DTX3, SCGB1A1, TNC, CFI, TNFSF14, ABCA2, MILR1, DPP6, FCER2, CCER2, CD177, ADAM12, ANGPTL3, SOD1, FOLR1, CANT1, ITIH4, LAIR1, CHI3L1, C1QTNF1, CD14, HEG1, LTA, DDC, PTS, FSTL1, CXCL5, MEPE, CCL8, TCN2, AGT, HGF, ROBO2, ANGPTL4, TNFRSF14, FAS, SEMA6C, NAAA, IFNGR2, NLGN1, CPA2, QDPR, CD5L, ANGPT1, ANGPTL2, PIK3IP1, LEPR, SPON2, CEND1, TRIAP1, PDIA4, SPARCL1, COMP, LIFR, PCDHB15, SDC1, CCL23, MOG, EIF4EBP1, FBLN2, IL4R, CX3CL1, MCAM, CLSTN3, TNFRSF13B, TREML2, B2M, GGT1, NBL1, VWC2L, IL1R1, SERPINF2, ACAN, VNN1, DNAJA2, SOD3, ENPP7, GFRA3, ATRN, DNAJB2, TGOLN2, SPOCK1, CALCB, CRYGD, BTN2A1, PLXNB3, SCG2, CLSTN1, PVR, LUZP2, XPNPEP2, TNFRSF19, LILRA2, CCL21, DCN, LRFN2, LRP1, MSLN, MYOC, PAG1, DDR1, F2, FABP1, PAMR1, KLK11, SGSH, MAG, GRIK2, HMOX1, IL34, LTBP2, ADA, C1R, PPCDC, ROR1, GPIHBP1, NIT2, CLEC5A, CA14, TFF1, DCC, TNFSF13, EFHD1, CD99L2, FAP, NELL1, PCDH7, GFER, POMC, NPPC, SERPING1, BMP6, SDC4, CTRB1, SCLY, SUMF2, OCLN, PVALB, MEGF11, SERPINA5, CXCL9, C1QL2, DNAJB6, DSG3, CPVL, ACE, OGN, LCAT, FUOM, CD1C, GSN, FGFBP2, NCAN, PAXX, ADGRG2, ADGRE2, SORD, STX8, VSTM2B, EPHB6, HEPH, ATRAID, ECM1, RIDA, ABL1, GAPDH, SERPINA3, SEMA4D, COL18A1, CREG1, TGFB2, CPA1, DMP1, PKD1, IGSF21, CFHR5, MET, KRT18, CCN1, VGF, SERPINB6, HS6ST1, GPR37, EPHA10, MATN3, LECT2, IL36R, MNDA, CD84, ACY3, GSTP1, MYL3, COL1A1, CALB2, REG3A, EDIL3, BGLAP, TIMP1, MMP1, SIRT2, NOS1, NME3, CHGB, CLPS, APOA1, BCAM, KIRREL2, ACVRL1, RBKS, ADAMTS13, FSTL3, DBH, GCHFR, TGFA, PRG3, TNFRSF1A, BMPER, TGFBI, MMP8, PBXIP1, HSPG2, CD48, ICAM1, CST7, SUSD5, CCL4, GC, COL3A1, CCL18, CEACAM6, SNAP29, CNTNAP4, DNAJC6, KDR, AXL, CLGN, IGLON5, TNFRSF17, PON1, IL19, NCAM2, CDH6, TNR, SHMT1, RNF149, PDGFRB, BCHE, TPK1, BTC, TGFBR3, ARSB, COLEC12, ACHE, C1QA, CNTN3, APOC1, FAM171B, RBP1, TXNRD1, RNF5, CD300C, SERPINA1, IGF2R, PCSK9, CTSD, CXADR, DCBLD2, IMPA1, PPIB, ENO2, PILRA, CD93, ANXA2, NGFR, GUCA2A, TALDO1, C3, CD79B, MAP2K1, GLRX, CLUL1, CRH, SYT1, BOC, IFNLR1, PGF, CBLN4, CA2, APEX1, SCAMP3, REG4, NAGPA, EPHB4, SPON1, ITGB2, CRISP3, CRISP2, TREM2, PRG2, KLK10, PRTN3, CCN4, CDH15, CGA, EGFR, APOA4, PLXDC1, JAM3, FKBP4, C1orf56, SCG3, SCARA5, ST6GAL1, PODXL2, DKK1, PDCD5, MB, CD300E, SCARF2, CTSL, ART3, NSFL1C, ACY1, TIE1, SHISA5, FSHB, L3HYPDH, BTN3A2, IFNW1, TXLNA, LCP1, NT5E, CD22, CST1, ENTPD6, GNPDA2, XG, VSNL1, B4GALT1, IL6ST, PTPRC, DKKL1, CHCHD6, CSF2RA, ARSA, GH1, CSPG4, ACTA2, GUSB, PDIA3, EFCAB14, CD248, AHNAK2, HMCN2, AGRN, CD209, NCAM1, LAIR2, GFRA1, OMG, C5, STAMBP, BPIFB1, CEACAM21, RGMB, CHIT1, CD300A, FN1, IGF1R, EDAR, VWC2, ARL13B, DSC2, SELPLG, APOD, SNAP23, CSF1R, LRPAP1, LY6D, CLEC1A, PLAUR, PHYKPL, GZMA, MELTF, CCL19, APOM, NRXN3, GSTT2B, CR1, FKBP5, CD99, LRIG1, TGFBR2, NTRK3, BTD, LY75, CBLIF, DNM3, FAM3B, MMP10, METAP2, MDK, IGFBP1, CD164L2, LAMB1, COL2A1, APOF, ENPP6, PRCP, VIT, FUT1, TNFSF8, PTP4A3, LGMN, APOH, KYNU, LILRB2, CD160, PRELP, TNFRSF10B, PLIN3, CTBS, LILRB4, SERPINA9, TMEM106A, AGER, CACYBP, MESD, MATN2, MITD1, ZP3, ESM1, ISLR2, GSR, DAG1, MAN1A2, HSPA1A, MAMDC2, CD163, TFRC, CPA4, CNTN5, CEACAM16, MAPT, SPRY2, MARCO, MMP7, C9, CA12, CILP, CFHR2, BNIP3L, TYMP, TCTN3, MBL2, DNM1, CD69, CD244, VCAN, LGALS8, ORM1, DMD, MOCS2, GBP1, FABP3, LTBR, PRL, DPP10, PILRB, MYDGF, BLMH, DLG4, LGALS4, ATOX1, FABP4, PI16, LAMP1, P4HB, LGALS3, CR2, TNFRSF21

Column: media-2.xlsx-ST5-Supplementary_Table_5_Summary_statistics_for_mediation_analysis_of_DAPs_on_the_association_between_WML_and_executive_function_rate_of_change
Genes (450): CNTN5, TIMP1, ACTA2, LAYN, CRH, DPT, CXADR, SEPTIN8, IGSF21, VWC2L, CXCL17, COL18A1, CD46, GGT1, TMEM106A, GHRL, VSIG4, LBR, CBLN4, KLK7, GFAP, LRP1, CCL15, ESM1, KYAT1, SV2A, HRC, IFNAR1, PLPBP, LEFTY2, REG1B, FABP2, CHL1, PCDH17, RNASET2, MDGA1, C1QL2, ADA, TLR3, HSPB1, IGFBP7, MMP12, CD164, LACTB2, M6PR, DSCAM, CGA, CCL3, XG, CNTN4, SUOX, ARSA, LECT2, MFGE8, C1QTNF1, ADGRB3, CD274, CD99L2, VEGFA, ANXA3, COL1A1, FKBP5, PVR, SMOC2, GLOD4, DFFA, CLSTN3, COMP, CIAPIN1, HEPH, SYT1, CKB, DNPEP, IGF1R, VCAM1, MSR1, FAS, LY75, ECM1, GUCA2A, RETN, STX1B, PDCD5, ICAM5, GPR158, LRIG1, TXNDC15, BLVRB, CD48, DNPH1, TFF1, LRTM2, CDCP1, LGALS9, CSTB, CST6, CCDC80, CCL23, SUSD2, WIF1, FGF5, CHAD, SEZ6L, EPHA10, SLITRK1, CCL2, REG1A, CD200, SPART, NPTX1, FLT3, SCGB3A2, TGFA, CAPG, TGFBR2, SPRY2, ERBB4, TGFB1, PLSCR3, KCNC4, CXCL16, CALY, ENPP5, COL6A3, MZB1, GPC5, CCN2, PALM2AKAP2, LY6D, IFNLR1, YAP1, NT5E, CD55, GNLY, CFD, RWDD1, CXCL1, SDC4, LRRN1, PRSS53, NSFL1C, PDGFRA, IL17RB, SEMA4C, NTRK3, CRYBB1, HEG1, CDON, EPHB6, CSF1R, CANT1, SEMA4D, ITM2A, PRELP, SNAP25, VWC2, DPP6, IGSF3, C1S, SNX9, SCARF1, MBL2, PTPRS, IGFBP4, MNDA, CRIP2, TNFRSF9, RNF149, ERBB3, CDH2, HSPA1A, IL2RA, SPARCL1, CXCL9, TIMP3, SLURP1, TNFRSF11B, LRP11, BCHE, CRTAC1, GH1, KYNU, SERPINA9, FLT4, FST, CD83, LGALS8, AXL, MELTF, WARS1, BMPER, SUMF2, SCN2B, ARSB, TNC, LRFN2, PI3, PCDH1, ACAN, RIDA, TFF2, ALCAM, SRPX, ADAM8, AOC3, KIT, ELN, GFRA2, LTBP2, GAD1, TNFSF13, PTPRN2, PLXNA4, EFNB2, CCN5, ULBP2, EPS8L2, TNFRSF13B, IFNGR2, SPINK1, IL1RN, SIGLEC9, KIRREL2, ENO2, PHOSPHO1, FABP1, NCAM1, ROBO2, VSTM2B, TFPI, PIK3IP1, CASP3, GRIK2, GGH, MANEAL, MDH1, SPOCK1, PLTP, SEL1L, NHLRC3, NT5C, LCAT, DCTPP1, IL6ST, CPM, SEMA7A, NUDC, LILRA5, SLITRK2, NAGPA, CXCL8, FGFBP2, EFEMP1, SOST, GDF15, BTN2A1, TGOLN2, NCR3LG1, TIMP4, SCN4B, TMSB10, TNFSF9, NECTIN1, CFH, IL22, VTI1A, PAM, NPTN, FABP3, ISLR2, SERPINA3, NOTCH1, ADAM15, BSG, TYRO3, MANSC1, SCARF2, LAMP2, FABP5, CX3CL1, RET, C7, WFDC1, S100A11, HARS1, NPY, RTN4R, FGFR2, ACY3, DPP10, TFPI2, SEZ6L2, ATRAID, PGF, GFER, CPXM1, CSPG5, DPP7, REG3A, IL4R, TREH, NELL1, IL6, PGLYRP1, MET, RGMB, EFHD1, CNTN3, IL18, KIAA0319, NADK, NXPH1, LIFR, SUSD4, AGER, FAM171B, MMP10, MAN1A2, OXT, CNTNAP4, COL3A1, TEK, CNDP1, IFNGR1, IDS, TNFSF12, DCBLD2, F3, ADIPOQ, FURIN, DDT, BST2, ADAMTS15, TGM2, GOLM2, NEO1, AHNAK2, PCDH9, SIGLEC1, VWF, ADAM23, DLL1, CLEC4M, SDC1, FGF12, CD302, FSTL3, IL6R, TNFRSF1B, PTPRK, CD300E, CA4, MEGF10, NRXN3, RTBDN, PALM, CRKL, SBSN, NPTX2, IGFBP2, MEGF11, TMEM25, S100A4, CPA2, LGALS3, CCL14, EZR, ESAM, TGFBI, ANGPT1, POSTN, FSTL1, STC2, MMP8, EIF4EBP1, PCDH7, LGALS1, CRIM1, PDLIM7, AGRN, CPLX2, QPCT, PPBP, RGMA, PCBD1, LCN2, MAMDC2, WFDC2, PTPRB, L1CAM, SERPINE1, CCN1, VEGFC, CRLF1, NEFL, DDR1, FCGR3B, SELP, EFNA1, SMTN, UNC5D, MMP7, SCAMP3, PRCP, FAP, LMOD1, PLXNB3, DBNL, COL15A1, REG4, CA11, CST7, TBCA, NELL2, MEGF9, ACP6, CGREF1, CALCA, CR1, PODXL2, PPCDC, ITGB5, HSPG2, GPC1, CPXM2, SIGLEC7, HSPB6, SIRPB1, YWHAQ, ITGBL1, CNTNAP2, LGALS4, MATN2, PLA2G15, ACE, SERPINA1, JAM2, FUCA1, NECTIN4, NOMO1, TNFRSF8, CLSTN2, B4GAT1, MMP1, CDH6, VGF, NTRK2, DCC, PAG1, EGFR

Column: media-2.xlsx-ST6-Supplementary_Table_6_Summary_statistics_of_DAPs_in_the_BioFINDER-1_cohort_validation_cohort
Genes (161): CD33, IMPA1, CNTN1, ABHD14B, TNFRSF12A, RGMA, NTRK2, PSME1, CPA1, TNFSF14, ADAM15, PON3, CNTN5, GPNMB, CD244, CDH3, EPHB4, CPB1, CST5, BST2, CXCL1, SCGB3A2, CDH15, CSTB, EZR, NBL1, APP, PCSK9, MATN3, RGMB, COL1A1, CPA2, CTSC, TNFRSF13C, NEFL, SELP, KLK6, ADA, CD38, LAYN, DSG3, CTSS, CHI3L1, STAMBP, PGLYRP1, CCL19, FGFR2, RBKS, KYNU, FABP4, PI3, SFRP1, MAPT, CCL23, IFI30, DRAXIN, WWP2, FKBP5, EPHB6, LEPR, FAS, EPHA10, KIRREL2, CPM, CD200, PHOSPHO1, TNFRSF10C, PRTN3, RARRES2, GZMA, SPOCK1, SCARA5, CTSD, CD302, CTSZ, PVR, TNFRSF9, SMOC2, PLXNB3, NCAN, BCAN, VEGFA, FCAR, LTBR, SCARF2, CXCL9, PRTG, SPON1, HMOX2, TIMP4, MEPE, DDR1, GSTP1, NDRG1, LTBP3, NXPH1, CDH5, CD163, NAAA, WFIKKN1, CXCL5, MDGA1, CCL15, LIF, TNFSF13B, EFNA4, NRP2, CCL3, FLRT2, TNFRSF14, NTRK3, CD5, ADGRB3, CHIT1, CCL16, GGT5, MANF, DNER, TFF3, EGFR, SNCG, CD40, RETN, SIRT2, PILRA, CDH6, TFPI, CRIP2, VWC2, CX3CL1, SMOC1, SMPD1, MSR1, CXCL11, CXCL16, IL15, PTS, ROBO2, ALCAM, EDA2R, CD93, AXL, HGF, GRN, MB, IL6, SCARB2, CLSTN1, CDCP1, IL18, TNFRSF21, CXCL10, ISLR2, FUT8, CCL4, RSPO1, PPP3R1, SIGLEC1, CCL24, TMPRSS5, ITGB2
